Paper: PMC9251046
Gene lists read by software from the paper's tables and supplementary files (Rummagene). Names were converted to human gene symbols, whatever the organism studied; row order is not kept.

Column: CPR-55-e13254.nxml--TF
Caption: NRL and correlated with the expression of NRL in scRNA‐seq data (Figure S2A, Table **1**)  Putative TFs of NRL expression revealed by SCENIC pipelineJUNBFOSCRXRARAFOXO3ATF4BCLAF1EZH2KDM5BNEUROD1RAD21SREBF1
Genes (12): RAD21, SREBF1, KDM5B, FOS, RARA, CRX, EZH2, JUNB, BCLAF1, NEUROD1, ATF4, FOXO3
